Paper: PMC5560912
Source: Rummagene, which extracts columns of genes from supplementary tables. Genes are given as human symbols even where the study used another organism, and not in the table's order.

Column: main.nxml--Up-regulated
Caption: (OXPHOS) in cancer. Invasion or metastasis and EMT are crucial processes in tumor progression.34, 3**5**  Genes in Mainly Up-Regulated Pathways That Correlated With the Expression of Progression Markers and Predicted Survival Outcome in HCC PatientsVIM▪PFKFB1ALDOBALDOAHK2PKMPDK4▪DERATKTG6PD▪ACO1ACLYME2NDUFA4L2▪DPYSXDHUPB1▪GMPS▪ADSL▪IMPDH2▪NT5DC2RRM2UCK2ADA▪PLCB1▪GPD1L▪LPIN2▪PLCE1LPCAT1PTDSS2▪CTBS▪GAL3ST1▪B3GALNT1▪NAGPA▪DDOSTSULF1▪HMGCS2LCAT▪LBR
Genes (22): MPC2, G6PC3, PLCG1, PAPSS1, AGPAT1, PLPP1, SLC16A3, ABHD4, B3GAT3, SLCO2A1, MTHFR, NDST1, ELOVL5, STARD7, GSTA4, SLC6A8, PFKP, SLC22A5, GLS, PDE6D, PON2, SULT1C2

Column: main.nxml--Down-regulated
Genes (23): SLCO2B1, ELOVL6, B3GAT1, NDST3, PFKFB1, PLCG2, AGPAT2, SLC2A2, ACBD4, SLC4A4, MPC1, NUDT7, NPC1L1, GYG2, MAT2A, PLPP3, SLC22A1, PLAAT3, NAT2, STARD5, ENPP1, G6PC1, B4GALT1

Column: main.nxml--Gene_symbol
Genes (20): ADA, SULF1, PDK4, COXFA4L2, ALDOB, LPCAT1, VIM, UPB1, ME2, XDH, RRM2, G6PD, PKM, UCK2, LCAT, PTDSS2, HK2, ALDOA, TKT, ACLY

Column: mmc2.xlsx-Proteomics_Data-Unnamed_0
Caption: the steps adopted to identify metabolic targets of clinical relevance. Progression markers used are ECM**2**  Supplementary Table 2Proteomic Quantification of the Metabolic Targets in Tumor vs Adjacent Normal Liver Tissues
Genes (350): PSAT1, CTPS2, BCKDHA, ACACA, ADH6, SARDH, CRAT, BDH1, SULT1A1, BHMT, AOX1, UPB1, AASS, GLS2, PGLS, GPT, ECHDC2, DDOST, CYP2D6, MPC2, A1CF, GNMT, XDH, SHMT1, ACOX1, G6PD, GLUD1, ACO1, GAMT, ATP1A1, HPGD, ACACB, ALDH9A1, CYP2A6, ATP1B1, GCAT, ATP6V1E1, PYGB, ACAA1, PSPH, BLVRA, SLC25A6, PIP4K2C, ADK, HMGCS2, ADI1, GPI, ACOX3, PDXK, TF, BPNT2, ADA, PCBD1, ABAT, BHMT2, PHYH, SUCLG2, ALDH7A1, SDHA, ACOT7, DHRS1, QDPR, NDUFA8, GCDH, CPT2, TXNRD1, CPOX, ME2, GNPAT, FBP1, PGK1, PRODH2, ASS1, GOT1, AGPS, PAICS, CBS, GNS, SLC16A2, GLRX3, LBR, AGL, HNMT, ABCF1, ACAT1, AKR1C3, RETSAT, RDH16, SLC25A20, GFUS, TAP1, DCXR, CYCS, NPC1, MGST2, UGP2, UQCRB, LPGAT1, PGM1, ADSL, DDT, AKR7A3, HAL, ACYP1, COX5A, ETFDH, CYP4F2, CA2, CP, GLYAT, SORD, ACOT9, IVD, PYCR1, SLCO2B1, ACADM, DPYD, ACADL, ATP6V1C1, PCK2, NNMT, CAD, PAH, HADH, PCCA, PPOX, UGDH, ABCD3, GMDS, TAT, CRYL1, PFKP, CES1, DERA, SDHB, CBR4, SRM, MTHFD1, LTA4H, SEPHS1, GRHPR, ALDH3A1, CYP3A4, ECHDC3, GNE, DDAH1, CPS1, SLCO1B1, HSD17B2, GMPS, TALDO1, TPMT, PCCB, DDAH2, IDI1, ALDH18A1, IDH3B, BCKDHB, DUT, GLS, TKT, ACADS, PRDX1, SLC2A2, FDPS, SLC27A5, SQLE, ST6GAL1, MMUT, VDAC1, GATM, SLC25A15, ALDOB, PAPSS2, EPHX2, SDS, CYP4A11, ATP5PD, BCAT2, GPD1, ACAA2, ENOPH1, PCYOX1, PTGES3, ALDOA, ME1, DBT, FTCD, CYB5A, THNSL1, CA5A, DLAT, GPHN, RBKS, ALDH4A1, MAT2A, ACLY, FLAD1, IMPDH2, GK, AGA, AGK, GYS2, HSD17B6, PKM, ADSS2, COX11, KYNU, CYP2C8, PFAS, ALDH1B1, AQP9, PIPOX, PCK1, FAHD2A, COMT, ACSL5, PON3, KMO, NNT, DAD1, PYCR3, CAT, ALAS1, HGD, CYP20A1, FXN, CYP2E1, DHTKD1, QPRT, ASL, UAP1, FDX1, ALDH1L1, MLYCD, BBOX1, ENO3, LYZ, OGDHL, SMS, FAH, SULT2A1, FMO3, FASN, GOT2, ITPA, SOD1, PHGDH, HMGCL, GUK1, OTC, FMO4, ACSL3, ABCA6, ATP2A2, ATP6V1H, HSD17B10, HSD11B1, COX6C, ENO1, ARG1, ATP5MF, MGLL, ACSM5, PECR, MSRA, ABHD10, HKDC1, ENPP1, GNPDA1, PRG2, KHK, ENTPD1, GSTA1, ADH1C, OAT, ACSM3, AKR1B10, ACADSB, MTHFS, SLC25A3, GYG1, PC, ATIC, GFPT1, MAT1A, GAPDH, CS, SCP2, ACADVL, HIBCH, MDH2, CYP2C9, CYC1, PGD, HAO2, CYP2B6, TKFC, ACSL4, GSTZ1, ATP6V0A1, BDH2, PPAT, PON2, HEXB, ALDH8A1, CKB, SFXN1, ABCC6, HAAO, NQO1, GGT5, CTH, AKR1D1, NME1, CLIC1, ALDH2, PON1, SUOX, VDAC3, MTTP, CYP1A2, HAO1, DHODH, MAOB, ALDH6A1, HPD, SLC29A1, IDUA, NIT2, AGXT, SLC27A2, CYP4F3, DAO, ACOX2, HAGH, ECHS1, BPGM, BAAT, FN3KRP, ADH1B, IDH3G, NANS, ADH1A, ACSL1, GART, GLDC, ACBD3, EHHADH, DPYS

Column: mmc1.xlsx-Upregulated_in_HCC-Unnamed_1
Caption: a previously published list of 2,752 metabolism-annotated genes7 was updated with 9 additional genes (**Supplementary Table 1**)  Supplementary Table 1Consistently Altered Metabolic Targets in Human Hepatocellular Carcinoma
Genes (284): SLC38A1, UQCRB, PON2, NME1, GUK1, COX8A, PGK1, COX6C, ENOPH1, VDAC1, PPAT, SMS, SULF1, PTGES3, ALDH18A1, ADSL, TRPC1, NUDT2, HKDC1, ME1, DCK, ATP5MC1, GNPAT, CS, ALG3, IDI1, GLS, PIGC, SLC1A4, DDAH2, GAPDH, PGLS, DDOST, PGS1, SEPHS1, ODC1, SLC22A5, COXFA4L2, ATP6AP2, CYC1, ACOT9, GPI, ABCF1, ATP5F1E, SLC39A1, SLC75A1, MBOAT7, NAT9, DEGS1, PLPP1, SLC9A6, PIGO, PYGB, ENPP2, SOAT1, ENO1, SYNJ2, ABCC5, PSPH, HEXB, GGPS1, OAS3, SLC4A2, CAD, ACSL4, FASN, SLCO2A1, GLRX3, GCNT3, NQO1, NUDT1, PLCG1, ATP5MC2, CLIC5, AGK, CKB, ADA, LPCAT1, CYCS, DUT, XYLT2, ALG8, ACOT7, CANT1, VDAC3, TK1, B3GAT3, PKM, PLCB1, DOLK, RRM1, PLA2G7, ELOVL5, LTA4H, FADS1, NAGPA, ACLY, GPX7, CHPF2, ATP5MF, BPGM, FLAD1, SLC4A1AP, PYCR3, NDST1, NAT10, STARD7, AACS, ATP2A2, B3GALNT1, GYG1, NPC1, GALNT1, ATP6V1C1, PFKP, CA12, AKR1B10, NEU1, SRM, ASNS, PI4KB, SLC39A6, MDH2, ITPA, GNPDA1, ME2, ADSS2, ABCC4, G6PC3, SLC7A6, LPGAT1, GNS, TYMS, CYB561, NDUFA1, ACYP1, LPL, SLC61A1, TAP1, SLC30A5, EXT2, LYZ, SLC29A1, G6PD, ATP6V1H, FN3KRP, AKR1C3, GLTP, ABHD4, ENTPD6, GART, GFUS, NOX4, CDS2, MAT2A, RPIA, SMOX, TXNRD1, ACBD3, DLAT, SULT1C2, DMAC2, PAICS, UQCRH, ELOVL1, GNPTAB, SLC25A3, IDUA, FDPS, ATP6AP1, CYP20A1, SLC7A11, MTHFR, TALDO1, ATP6V0B, ATP6V1D, ALG6, CDS1, ACSL3, ATIC, GFPT1, HMBS, AGA, SCD, ATP5PD, KCTD7, ATP6V1E1, NT5DC2, PDE6D, SLC33A1, NPL, PAPSS1, SLC36A1, SLC35E3, NDUFA8, ABCC10, COX5A, SLC29A2, IDH3G, PLA2G4C, GABRE, CLCC1, BCAT1, PDSS1, SLC16A3, ATP1B1, SLC38A6, DAD1, SLC10A3, SLC7A1, IDH3B, GMDS, SLC2A6, ATP1B3, PFAS, B4GALT3, UGDH, BPNT2, CTPS2, BCAT2, SLC6A8, SLC25A6, TKT, ATP2C1, MFSD1, PLCE1, GSTA4, PGD, IP6K2, GPD1L, IP6K1, ATP6V0A1, COX11, PIGT, ATP8B2, MPC2, ATP6V1F, PIK3CB, P2RX4, SLC41A3, LBR, ENOX2, UEVLD, UCK2, GMPS, COX6B1, B4GALT7, AGPS, PPOX, ENPP4, SLC26A6, ENTPD1, ALDOA, GAL3ST1, PIGF, PRDX1, NPC2, ATP6V0E1, BLVRA, ACACA, NANS, GALNT11, CHKA, ALG13, SLC1A3, ABCF2, RRM2, PTDSS2, SQLE, PYCR1, PIP4K2C, PDXK, SLC4A7, SLC2A5, IMPDH2, SPTLC1, ALDH3A1, GLA, ATP1A1, AGPAT1, CLIC1, HK2, SLC35B1, SLC9D1

Column: mmc1.xlsx-Downregulated_in_HCC-Unnamed_1
Genes (350): HAL, PHYH, CYP1A2, AKR7A3, BHMT, MLYCD, ADH1B, RDH5, GPHN, GYS2, COMT, KCNAB1, SLC27A2, CBR4, SUOX, PC, ACADL, KYNU, PGM1, LRAT, ABCC6, GOT2, GBA3, SLC7A8, TDO2, GFOD2, MAT1A, SLC25A20, ACOX2, CYP4F3, GYG2, CDA, PTS, PRG2, BAAT, HAAO, HAO1, TKFC, HSD17B2, BCHE, DAO, XDH, SLC2A2, AQP3, PAH, STARD5, CRYL1, FTCD, SUCLG2, LGSN, SLC6A12, CYP2C19, SLC7A2, SULT1A2, GRHPR, CYP3A4, SLC25A37, CAT, HPD, PRODH2, SDHA, SORD, LIPC, QPRT, DPYD, NIT2, PDK4, ABHD6, FAAH, IVD, SRD5A1, SARDH, ACACB, SLC4A4, MGST2, CA5A, LPIN2, SRD5A2, SLCO2B1, BCKDHB, ACOX1, CYP2C18, NNT, CYP4F2, EPHX2, RBKS, GAMT, PCCA, KCNJ16, GLDC, GLS2, FXN, SCP2, FMO4, G6PC1, BDH2, HNMT, SLC1A1, CTH, DHTKD1, CRAT, GCH1, CYP4A11, SLC38A4, HAO2, BBOX1, SDHB, SLC46A3, GOT1, DERA, CYP2D6, DSE, CPT2, CHST7, ASL, AASS, PLPP3, ACO1, GLUD1, AGL, DDAH1, SLC27A5, ABAT, DHRS1, LCAT, ALDH6A1, DBT, GSTZ1, SAT1, MGLL, PLAAT3, ACBD4, ACOX3, ADK, PON1, KDSR, MOGAT2, PHGDH, CPOX, MME, SLC17A2, ABCC9, ENPP1, SULT1A1, ACSM3, SLC23A2, ABCD3, CP, SOD1, KCNN2, MTHFD1, HPGD, KHK, SLC39A14, SLC22A7, ACSL5, CPS1, ABCA8, SLCO1B1, SLC6A13, ALAS1, QDPR, FUT6, CYP2J2, SLC17A3, RETSAT, PDE7B, FAH, HIBCH, NNMT, NADK, VKORC1, ACADVL, HADH, ALDH1B1, BDH1, CES3, ELOVL6, CYB5A, A1CF, PCK1, TAT, HSD17B10, MAN1C1, OTC, PAPSS2, HMGCS2, ASS1, AOX1, NAT2, GGT5, ABHD2, SLC28A1, PCYOX1, HAGH, HMGCL, PTGS2, DHRS12, ALDH9A1, UGT2B28, MMACHC, ENO3, NUDT7, CA2, MTTP, FDX1, SLC22A1, SLC16A4, B3GAT1, SLC6A16, SLC39A8, FAHD2A, PAOX, GPT, SLC31A2, SHMT1, MSRA, GPD1, CYP3A43, ALDH2, HYAL1, ACADSB, LIPG, FBP1, SLC19A3, ADI1, PIGV, PIPOX, CYP2A7, THNSL1, GCAT, ALDH1L1, CYP4F12, SDS, ARG1, ARSD, GCDH, ST3GAL6, CYP2A6, AGXT, ACSL1, GNE, ABCA6, ACAT1, AQP7, PIK3C2G, HSD11B1, CYP4A22, DBH, SULT2A1, SLC31A1, SLC1A2, GLYAT, ST6GAL1, GSTA1, CYP39A1, SLCO1B3, KCNJ8, BCKDHA, CBS, HSD17B6, CES1, DPYS, DCXR, CYP26A1, GNMT, ECHDC2, FMO3, CHST4, SLC25A15, NPC1L1, SLC17A1, AKR1D1, CYP1A1, GATM, TF, CYP2B6, CDO1, CEPT1, GK, ADH6, DDT, ACADS, ECHS1, UAP1, SLC25A16, ASPA, CTBS, ACADM, BHMT2, PIK3R1, MPC1, ALDH7A1, ABHD10, CFTR, PCCB, KMO, CYP2E1, CNGA1, SLC16A10, RDH16, CYP2C9, MMUT, UPB1, ADCY1, SLC37A4, ETFDH, UGP2, MAOB, GSTA3, AQP9, ALDH8A1, ADH1A, AGPAT2, ECHDC3, PDE2A, EDEM1, CYP2C8, SLC16A2, ACSM5, ALDOB, TGDS, PCK2, SLC10A1, PECR, ACAA2, HGD, ALDH4A1, EHHADH, ACAA1, SLC47A1, ADH1C, KCNMA1, PFKFB1, FOLH1, NDST3, PSAT1, TPMT, MTHFS, OGDHL, DHODH, OAT, B4GALT1, PEMT, PON3, CSAD, SFXN1, SLC38A2, PCBD1, PLCG2
